Paper: PMC7653987
Source: Rummagene, which extracts columns of genes from supplementary tables. Genes are given as human symbols even where the study used another organism, and not in the table's order.

Column: 41421_2020_231_MOESM2_ESM.xlsx-Table_S4-Unnamed_27
Caption: families consisting of patients that did not follow the trend (Supplementary Tables S2 and **S3**)  Supplementary Table
Genes (195): SLC25A5, ELAPOR1, IFNL4, DRC11L, MS4A14, SLC22A24, OR8G1, RAG1, CYLC2, ODAD1, NEBL, HAPLN3, OR6C1, SLAIN1, CHIT1, CCNL2, RFX8, PATE4, PKD1L3, KRT24, MDP1, GPRIN1, SLC41A3, NIBAN3, FTHL17, OTOF, LPL, ZNF107, CD300H, PTCHD3, DEFB126, SLC22A1, TOR1AIP1, ZNF80, FMO2, CDC14C, CHRFAM7A, VWDE, OBP2A, TCEAL6, CSNK2A2IP, TAAR9, WNK1, KRTAP19-6, OR4P4, ZNF117, CD48, SCIN, ABO, OR8K3, CYP4B1, TIGD6, MAD2L2, NPIPB2, GUCY1B1, GALNTL5, CLDN5, IL32, LILRB1, AQP12B, LHFPL6, ALDH3B2, TEX35, MYL12B, DDX3X, CIMIP2A, ZNF211, XRCC4, TAB3, PTGES3, RNF17, VIT, CYP2F1, ALG1L2, ADIPOQ, ZNF474, HTR3D, CEP89, CASP12, ZFPM1, ZNF98, OR2T35, ABCB5, ZACN, HLA-B, CYP2D7, CCDC149, KAT14, EPSTI1, DNAJA4, OR4X1, SIRPA, MROH5, AFF3, EFCAB13, EPB41L4A, TRIM51G, SON, NECAP1, C9orf43, COL9A2, PKD1L2, ZNF527, TAFA3, OR7G3, KLHL24, LRRIQ1, CNTN5, TMEM216, AGAP6, OR4K3, MALRD1, OBSCN, EDARADD, APBA3, FLG2, PRAMEF2, CELA1, IL12RB1, OR52N4, MOB3C, ZNF778, GSTT4, CST11, PLCH2, CLEC12B, CLK4, EPHA10, PYGL, OR1B1, CALHM6, GAB4, OR2T12, KRABD5, USP29, OR10AC1, WDR41, TCHHL1, OR10D3, MTCH1, OR4L1, MPRIP, UBTFL1, MAGEB16, OR5AR1, C13orf46, SLC6A18, OR10AD1, ZAN, CPN2, OR2B11, SLC15A5, TLE2, KRTAP29-1, GSE1, GOLGA3, ZNF852, CYP3A5, CGA, MYO15B, PLA2G4D, ALOX5AP, PARPBP, VSIG10L, PDCD11, ZNF749, SIGLEC12, RARRES1, GPR33, OR2AG2, CFL1, NUP35, KIAA0040, HRNR, CCDC66, UNC93A, TMEM182, FOLR3, CCDC7, CEACAM21, CFAP90, MUC3A, CASP7, OR13C5, OR10X1, OR2J1, TMEM63C, OR10J4, USP45, TMPRSS4, SEPTIN3, MROH2A, PLK5, MAGEE2, MS4A12

Column: 41421_2020_231_MOESM2_ESM.xlsx-Table_S4-Unnamed_28
Caption: families consisting of patients that did not follow the trend (Supplementary Tables S2 and **S3**)  Supplementary Table
Genes (191): SLC6A18, TRIM51G, VIT, MOB3C, OR4L1, FOLR3, CHRFAM7A, CLEC12B, MDP1, TMEM216, NECAP1, CCDC7, ZFPM1, OR10AD1, ALOX5AP, NPIPB2, KRT24, OR1R1, KRTAP19-6, ZNF527, EDARADD, OR5AR1, SIGLEC12, ODAD1, FLG2, KAT14, SLC15A5, CIMIP2A, KRTAP29-1, OR8K3, OR8G1, PLCH2, LRRIQ1, OR2T12, RFX8, PKD1L3, OR2J1, ABO, MAGEE2, DRC11L, WDR41, CLK4, XRCC4, MYO15B, DDX3X, MALRD1, CYP3A5, ALDH3B2, OR2B11, SEPTIN3, KRABD5, CHIT1, TOR1AIP1, C9orf43, AGAP6, PATE4, WNK1, CYLC2, MAGEB16, PRAMEF2, KIAA0040, OR10D3, GAB4, ADIPOQ, TEX35, EPB41L4A, CST11, UNC93A, CGA, IFNL4, ABCB5, TMEM182, OR4X1, IL12RB1, PLK5, CLDN5, FMO2, MPRIP, CFL1, OR4P4, MUC3A, HRNR, CD48, ZNF80, OR13C5, AFF3, TMPRSS4, ELAPOR1, ZNF474, MROH2A, CNTN5, MYL12B, H2BC6, MS4A14, GSE1, ZNF852, SLC41A3, SON, TMEM63C, TAFA3, KLHL24, CEP89, ZACN, USP29, C13orf46, SCIN, ZNF98, PLA2G4D, OBSCN, HTR3D, COL9A2, OR10X1, TCHHL1, OR7G3, GSTT4, LHFPL6, EPSTI1, CCNL2, RNF17, TIGD6, SLC25A5, EFCAB13, PDCD11, CPN2, VWDE, SLC22A1, MTCH1, GALNTL5, TAAR9, CCDC149, CEACAM21, ZAN, PARPBP, OBP2A, CASP7, CD300H, DNAJA4, ZNF211, ZNF778, CYP4B1, OR2T35, VSIG10L, PTGES3, HAPLN3, PKD1L2, AQP12B, EPHA10, OR1B1, IL32, TLE2, OR52N4, TAB3, OR4K3, CSNK2A2IP, DEFB126, CALHM6, CELA1, SLAIN1, ZNF107, NIBAN3, OTOF, OR10J4, ZNF749, CDC14C, USP45, FTHL17, ALG1L2, NUP35, APBA3, OR6C1, GOLGA3, UBTFL1, MROH5, PYGL, LPL, CYP2F1, RAG1, MS4A12, OR2AG2, SLC22A24, MAD2L2, CCDC66, GPR33, GPRIN1, LILRB1, SIRPA, HLA-B, CFAP90, GUCY1B1, RARRES1, PTCHD3

Column: 41421_2020_231_MOESM2_ESM.xlsx-Table_S4-Unnamed_47
Caption: families consisting of patients that did not follow the trend (Supplementary Tables S2 and **S3**)  Supplementary Table
Genes (195): CYP2D7, CLEC12B, OBP2A, OR4L1, EFCAB13, MYL12B, VSIG10L, GSTT4, ALDH3B2, LPL, KLHL24, HAPLN3, CHRFAM7A, NPIPB2, SLC22A24, SLAIN1, OR2T12, EPHA10, CCNL2, CALHM6, WDR41, CASP12, OR2J1, AQP12B, PATE4, CFAP90, PLK5, GOLGA3, CCDC7, HTR3D, CELA1, UNC93A, ZNF80, ZNF778, PKD1L3, WNK1, MDP1, OR10J4, DDX3X, ZNF474, CFL1, MALRD1, KRTAP29-1, ODAD1, VWDE, ELAPOR1, OR8K3, TMEM216, OR7G3, OTOF, OR10D3, MAD2L2, CST11, EPB41L4A, MROH5, MUC3A, FMO2, KRT24, USP45, OR13C5, GPR33, OR2AG2, OR4K3, TCHHL1, PYGL, SIRPA, TCEAL6, EDARADD, CEACAM21, TOR1AIP1, CASP7, MS4A14, COL9A2, TMEM63C, OR10AD1, CYLC2, CD48, RARRES1, CHIT1, MAGEE2, HLA-B, ZNF852, TAB3, MS4A12, TMPRSS4, CDC14C, TEX35, CYP4B1, APBA3, IFNL4, NIBAN3, ZAN, ZNF211, ZNF527, C13orf46, TIGD6, CNTN5, CIMIP2A, GPRIN1, MROH2A, GALNTL5, CGA, ABO, ALG1L2, DRC11L, PRAMEF2, ZNF117, CD300H, OR6C1, XRCC4, KAT14, LHFPL6, SON, VIT, IL12RB1, UBTFL1, TLE2, GUCY1B1, AGAP6, IL32, SEPTIN3, FTHL17, NUP35, H2BC6, RFX8, OR4X1, CSNK2A2IP, ADIPOQ, C9orf43, GSE1, MYO15B, FLG2, FOLR3, CCDC66, TAFA3, PKD1L2, ALOX5AP, OR5AR1, RNF17, PDCD11, USP29, SIGLEC12, ZACN, ABCB5, NECAP1, ZNF749, EPSTI1, KIAA0040, OR2T35, OR2B11, CLK4, CEP89, OR52N4, OBSCN, OR8G1, MAGEB16, ZNF98, SLC6A18, PTGES3, RAG1, PLA2G4D, OR1B1, GAB4, CYP2F1, PTCHD3, HRNR, ZNF107, MTCH1, CPN2, DNAJA4, CYP3A5, KRABD5, PLCH2, SLC22A1, TRIM51G, TAAR9, KRTAP19-6, SLC25A5, SLC15A5, CCDC149, LILRB1, CLDN5, SLC41A3, SCIN, LRRIQ1, MPRIP, TMEM182, OR4P4, ZFPM1, OR10AC1, MOB3C, DEFB126, AFF3, OR10X1, PARPBP

Column: 41421_2020_231_MOESM2_ESM.xlsx-Table_S5-Unnamed_26; 41421_2020_231_MOESM2_ESM.xlsx-Table_S5-Unnamed_46
Caption: families consisting of patients that did not follow the trend (Supplementary Tables S2 and **S3**)  Supplementary Table
Genes (188): SLC22A14, OR2T12, SLC22A1, SEMA4C, CCDC66, WDR41, WWTR1, GUCY1B1, VWA5A, DEFB126, UFSP1, PMIS2, ALG1L2, ABCB5, OR12D1, TBC1D31, IFNE, ZNF211, CIMIP2A, SLC22A10, MYEOV, SLC22A24, SKA3, FOLR3, CHRFAM7A, MROH2A, ATL3, GPRIN1, OR2J1, AQP12B, NCR3LG1, MS4A14, MYO9A, NALCN, KRTAP29-1, CYP2C18, TIGD6, MS4A12, TLE2, ZNF117, EDDM13, ZFPM1, UMODL1, OR2T35, SIRPA, HRNR, H2BW2, GPR33, LHFPL6, TMEM63C, VWA3B, PKD1L3, DPP7, CD300H, OR10X1, ABCF1, TCP11, GIMAP8, OR1B1, ZNF474, MYL12B, IDO2, PLK5, GLT6D1, ZNF717, TCEAL6, OBP2A, OR2T4, HLA-B, HLA-DPB1, CCDC149, NEK3, TRIM51G, TMEM182, SIGLEC12, TOR1AIP1, TMEM247, IL17RB, AFF3, OR7G3, RAG1, DPYS, TEX26, TMPRSS3, MTERF1, PRAMEF2, ALOX5AP, CYP2F1, OR10AD1, C13orf46, EFCAB13, LGALS9B, DDX3X, HTR3D, OR4C16, SLFN12L, ALDH3B2, AVIL, EXO5, ASMTL, TMEM216, TESK1, PNLIPRP2, KRT24, OR4P4, AVPI1, CHIT1, RHBG, XRCC4, SLC6A18, NACA2, SLC10A5, COL6A5, OR1L3, MAGEB16, SRA1, ZNF98, MUC3A, GSE1, MTCH1, ZNF107, MESP1, CFL1, PPFIA4, ABO, VSIG10L, GAB4, OR8G1, PSG9, MARCHF10, OR6C1, ARHGEF5, SLAIN1, DNAH11, TPSD1, ANKDD1B, USP29, OR2W3, S100Z, OR52B4, FLG2, CYP4B1, CELA1, MAGEE2, ABCA10, OR4L1, MAD2L2, CYP2D7, OR5AR1, KRTAP13-2, ZAN, ADAMTS18, OR10D3, OR4K3, SON, PKD1L2, GSTT4, CSNK2A2IP, CDC14C, PGC, MST1R, CYP2C19, OR2B11, HLA-DQA1, OR13C5, CEACAM21, CYLC2, PEBP4, TAB3, TYW1B, GALNTL5, PATE4, RFX8, MOB3C, ZNF778, TSPAN10, SPSB2, PYGL, MYO15B, NPIPB2, OR10J4, MDP1, ZNF852, OR10AC1, FMO2, ZNF273, PTGES3, MOSMO

Column: 41421_2020_231_MOESM2_ESM.xlsx-Table_S5-Unnamed_27
Caption: families consisting of patients that did not follow the trend (Supplementary Tables S2 and **S3**)  Supplementary Table
Genes (184): ASMTL, PNLIPRP2, PRAMEF2, TCP11, RHBG, OR5AR1, SEMA4C, CYLC2, PKD1L2, TSPAN10, LGALS9B, MS4A14, MTCH1, CDC14C, CHIT1, ALG1L2, SON, VWA5A, MROH2A, TAB3, CD300H, OR13C5, SLC22A24, CSNK2A2IP, SLC6A18, H2BW2, HLA-DPB1, ATL3, SLFN12L, ZNF273, TMPRSS3, ABO, EXO5, OR52B4, AVIL, PTGES3, TYW1B, MOSMO, ZNF778, MST1R, TESK1, PGC, ZAN, MYL12B, MAD2L2, ARHGEF5, GLT6D1, CYP2C18, IFNE, SLC22A10, ALDH3B2, MAGEB16, MDP1, DPYS, FMO2, OR10AD1, CYP4B1, GPRIN1, SIGLEC12, ZNF717, ABCF1, UFSP1, OR10D3, USP29, TRIM51G, OR7G3, TMEM247, VSIG10L, TLE2, MARCHF10, OR4L1, VWA3B, NCR3LG1, MTERF1, C13orf46, OR2T35, CFL1, HRNR, CYP2F1, DEFB126, CYP2C19, OR2J1, ZNF474, NALCN, RAG1, GPR33, PLK5, OR10J4, KRTAP13-2, SPSB2, S100Z, PEBP4, AFF3, HLA-B, HLA-DQA1, OR4K3, ADAMTS18, PKD1L3, DDX3X, ABCB5, OR10X1, KRTAP29-1, MUC3A, TMEM216, DNAH11, OR2T4, OR1B1, OR6C1, GALNTL5, AQP12B, ZNF852, MYO15B, XRCC4, TPSD1, OR4C16, TIGD6, DPP7, TEX26, ZNF211, GIMAP8, SLC22A14, GUCY1B1, NACA2, OR2T12, IL17RB, CHRFAM7A, EDDM13, SLC10A5, GSE1, TMEM182, PMIS2, MAGEE2, ZFPM1, PATE4, CEACAM21, SIRPA, PYGL, IDO2, PSG9, FOLR3, NPIPB2, OR1L3, AVPI1, CELA1, MS4A12, CCDC66, LHFPL6, TMEM63C, MESP1, FLG2, ALOX5AP, TBC1D31, SKA3, GSTT4, NEK3, HTR3D, OR4P4, ZNF98, OR2W3, CCDC149, ANKDD1B, MYEOV, EFCAB13, SLAIN1, UMODL1, CIMIP2A, MOB3C, SRA1, RFX8, WDR41, TOR1AIP1, COL6A5, WWTR1, ZNF107, PPFIA4, GAB4, MYO9A, KRT24, OBP2A, OR8G1, OR2B11, OR1R1, SLC22A1, ABCA10
